Paper: PMC3730056
Gene lists read by software from the paper's tables and supplementary files (Rummagene). Names were converted to human gene symbols, whatever the organism studied; row order is not kept.

Column: mmc2.xlsx-3_replicates_Hek293_35_cycles-Unnamed_4
Caption: to other ncRNAs and messenger RNAs (mRNA) was consistently less than 20% (Figure 2C; **Table S2**)  Table S2. miCLIP Identified Coding and Noncoding RNAs, Related to Figure 2
Genes (303): MCM7 TCOF1 KMT2C GREB1L TK1 MTA1 TPT1 AGO2 ME2 EEF1D LONP1 INPP5E IGF2BP1 CHD6 PRRC2A RALGDS SRSF2 FCGR2B HDGF MICALL1 NSD1 PRKDC SLC3A2 LRCH4 RAPGEF1 ACLY REXO1 SRCAP ATF2 PRMT2IP CACNA1H FANCA ZNF703 TBL1Y TTYH3 MAD1L1 FAF1 MRTFA DUSP8 RPS2 LRRC59 JUN XBP1 IP6K1 DIDO1 NUBP2 TPCN1 RPP25 NSUN2 ATP5F1B WDR77 CHLSN POLE AEN CKB RNASE11 BTBD2 CENPP ENO1 EIF1 HRH1 EIF3A IQSEC1 CSNK1E SRRM2 BCAS4 SLC38A10 BRD4 GPSM1 SESN2 ADGRA2 DMD CTC1 CUX1 RPL37 MAP2K1 CDT1 H2BC21 NPLOC4 AGBL5 CAPN15 DDX10 FKBP4 FRMD4A SHMT2 WDR62 TBC1D10B NACC1 ZBTB7A DIP2C BICRA ARID1A SET PYCR1 ADGRL1 BCAR1 POM121L2 ATF6 RANGAP1 RPL13 ANKS1B WDR90 PRDM16 CACNA2D4 CASKIN2 ZNF503 NIBAN2 RBMX PTPRU RAI1 TUBA1B RBM10 BRSK2 BIRC5 CHPF2 NCLN AP3D1 DGCR2 PPM1G GTPBP1 BYSL ARHGAP39 DVL1 CBX6 NSD2 ANKRD11 CYTH1 FOXRED2 THOP1 EIF3G GTF3C1 ZMYM1 UBR1 PRPF8 DPP10 MYH9 CSNK1A1 DYNC1H1 C10orf90 FBRS FRMD1 SIGMAR1 PCNT POLR2A CEP85L ARAP1 HMGA1 FHOD3 LCLAT1 RERE ZFAT CLTC AKT2 DAZAP1 SCRIB H3-3B MRPL12 SLC7A5 TCF3 RPL37A ELAC2 CLN6 SEC16A PKMYT1 E2F1 ST8SIA1 RPS3 ALYREF ARIH2 SND1 DHX30 TRAPPC9 BAG6 AKAP1 SF3A1 ACTG1 SBF1 EEF2 PPP6R2 CDC42EP1 ARPC5L PIGQ AXIN1 KDM4B PTPN1 POLR2B KDM6B NCOR2 DAB1 KCTD5 PRKCZ RPS6 P4HB IFIH1 PCSK5 MAP7D1 BRD1 AIM2 SMARCA4 TRANK1 SLC19A1 CDC25A PHGDH BRD2 ZNF2 GPAA1 TRABD CENPB BDP1 COA8 MAU2 GTSE1 FBRSL1 CDHR2 PRR12 ZNF710 PRRC2B RPLP2 ALDOA RPL36 NMNAT3 ICMT RAVER1 FOXK2 EPHB4 INTS1 ATXN2L SH3PXD2A SRP68 ARHGAP42 GCN1 XPO6 TRRAP ZNF598 MTG1 ADRM1 RPL8 AARS1 CDHR5 POLA1 PDE5A HUWE1 RACK1 SETD1A ZC3HAV1 IRAK1 MARCKSL1 SAMD4B YWHAZ XRCC3 CPNE4 EIF5 MAPKAP1 KPNB1 UBE3C MIPEP VPS13C UNK FSCN1 FASN MORF4L1 PRKCA SPECC1L PTBP1 KHSRP ARF1 MTSS2 MCM4 LGR5 CBS EIF4G1 SPEN CNOT1 IMPDH2 MCM2 HCFC1 CSNK1D TXNDC5 FKBP10 SMG5 LRIG1 MAZ ILF3 VAC14 SMARCC1 DOT1L NCOR1 HNRNPUL1 CTBP1 JTB GATAD2A RPS5 HIPK2 UBR4 HSF1 USP22 TKT TUBB BSG IMPG1 PRMT8 SGTA MYBL2

Column: mmc7.xlsx-svRNA4_put_mRNA_targets-Table_S7_Top_100_Potential_mRNAs_Targeted_by_svRNA4_Related_to_Figure_4; mmc7.xlsx-svRNA4_put_mRNA_targets-Unnamed_2
Caption: et al., 2007 and selected the top 100 potential target mRNAs for further analysis (**Table S7**)  Table S7. Top 100 Potential mRNAs Targeted by svRNA4, Related to Figure 4
Genes (96): LUC7L DOCK5 ING4 VWA1 GATA6 GNG7 ICMT ACAD8 NSMF TNFSF4 SEPTIN5 MRNIP ZNF70 CORO7 TMBIM1 ZBTB7A CHST13 AP1B1 IGLON5 PXDN AICDA FOSB THRA CRYAA FOSL2 POMT1 WWP2 FAM47E ARTN CYP4F3 ICOSLG TBC1D16 SLC35E2B ARL1 OTOF MRPS16 TNS3 ADAMTSL1 TMEM178B PRMT2IP ZNF783 RGS12 JCAD SPSB1 RPS6KA2 XKR8 CHP2 STC2 GOLGA3 BPIFB2 OVOL1 BACH2 ID1 MTRF1L TUBA1A CACNG7 NUP50 KLF1 DDIT4 NIPAL3 RPUSD1 DISP2 TCAIM PTGR2 PXN KRT85 OGA RAB27B KBTBD12 WASF2 CLN8 CHRNA2 SH3PXD2A SNX8 LMX1B PLCD3 MOK PLEC ZDHHC8 PRR14L TMOD2 ZNF213 ZDHHC14 MCHR1 KREMEN1 BAIAP3 FGFR3 KRTAP10-9 UBE2G1 GCC1 CBL TUBB8 VSIG10 ARHGAP22 MDGA1 CACNG8

Column: mmc4.xlsx-RNA_seq_fibrolasts-Unnamed_2
Caption: fibroblasts carrying a heterozygous or homozygous loss-of-function mutation in the NSUN2 gene (Figure S3B; **Table S4**)  Table S4. Differentially Expressed RNAs in NSUN2+/− versus NSUN2−/− Human Fibroblasts, Related to Figure 2
Genes (1117): MFAP3L SLC4A8 RASIP1 EPHA5 NREP STMN3 SLC6A9 CAVIN4 CRLF1 SHOX LAPTM5 RELN GPR137C PPM1L PSD3 MT1M TNNC1 TM4SF1 PLK1 FGF13 GPRC5B TYRO3 ZMAT4 ADA2 PITPNM3 NUF2 TRPA1 MATN3 ANKRD6 DDX10 CXCL12 WDHD1 CDC20 NR4A1 NTNG1 ZNF367 CLEC14A GSTM5 NRGN IL7R ANKRD65 EBF2 KIAA1217 MOCOS KCTD20 KIAA1671 EGR3 NALF1 MCHR1 PDE10A IGFBPL1 FAM217B HMGN3 MYH1 BARD1 SEMA3F CXCL2 PLGLB2 RAMP1 ARHGAP28 ZNF280B SLC12A7 KCNK1 PITX1 KCNC4 HOMER2 THBS3 CLMB MELTF LRP4 CRIP2 PKDCC APOBEC3B KIF4A EFNB2 NRXN3 PIM1 PPP1R13L FOSB SLC7A8 FGL2 INCENP TXNIP CTAGE8 AHR SPDL1 WFDC1 SLC38A12 PHACTR3 RASL11B FAM180A PAQR4 ROR2 TRPM3 RCAN2 NFE2L3 CBS SLC4A3 ACSS1 PTTG1 LMNB1 FHL1 DACT1 COL16A1 RACGAP1 MAN1C1 METTL24 ABCA6 FOXP1 CIT NEURL1B IL1R1 PLD5 SSX2IP LDB2 INHBB TAFA5 FLRT1 CDH2 JAM2 NXPH3 ANKRD34A BTBD19 PCDH1 CIP2A RARB TNFRSF21 MYOM3 NOTCH3 SLC17A9 TLX2 ATL1 SELENBP1 MYO1F SOX4 KISS1 WNT9A RGCC GLIPR2 MC4R PABPC4L LDOC1 PDLIM3 MXI1 XKR6 NSUN2 MMP1 LMBR1L BCHE IFI27 RAB30 DNM1 FAHD2B PDGFA ISM1 PANX2 RAD51 SERPINB7 LONP1 SCIN TUFT1 PCK2 PRR15 SPON1 GPAM ITGB8 SYNPO2L HSPB3 PTPRH NT5DC3 SLC38A4 CHAC1 KLHL24 MTSS2 LSAMP PRSS12 TRNP1 ITPRIP ECM1 PIEZO2 FZD4 GSTO2 TNNT1 RARRES1 STK17B FRMD5 PLXNA4 SEMA3A CNTNAP2 ST6GALNAC2 GJA3 CPNE7 PHF19 FAM50B OSBPL9 DOCK3 RGS12 CENPL KCTD12 C1QL1 OSR1 SCN1B SAMD15 GPR3 FARS2 C11orf87 CPE SLC2A1 PLXNC1 VWA8 LGR5 ITGA2 ADAMTS1 NFYB LOXL3 TDRD9 FAM162A KIF14 GABRB3 CLSPN LIMS3 KIF11 LDLRAD4 NECTIN3 CMKLR2 CATSPERT MAFB EBF3 CXCL6 CAV1 LYPD1 CENPU CST6 VAMP5 WNT2 DOCK11 RRM1 SLC39A8 TJP2 GAS2L3 WARS1 HACD1 CORO2B UGT8 ESCO2 SYTL2 MFSD6 ZSCAN16 BHLHE40 CUBN CXCL5 DAPK2 TCF21 ATF5 KRTAP2-3 EML1 ATAD5 CAMK2N1 RNF44 KRTAP1-1 C17orf58 ARHGAP26 LRRC32 SKA1 KRTAP1-5 IL1B PXDC1 IQGAP3 ZC3H12B SYPL2 SERTAD4 PI16 TSPAN10 NNMT CGB5 LIMCH1 COL3A1 POU5F1 ITPR1 HNMT CENPI PLCB4 CHLSN PRKAA2 RASGRP1 AURKB DOK6 DDIAS VEGFA CASS4 NHERF2 BBC3 NCAPG RHOJ NRP2 CPNE8 TAF4B ARHGAP45 DSE GBP5 RRAD RFLNB KCTD16 ABCC9 CTAGE4 RMDN2 FOXM1 NCAPH SIGLEC15 OSCAR GCH1 RPL22 RELB TROAP NAP1L3 PRELID2 LZTS1 GLIPR1 FLG HYI MFAP4 ANGPTL4 GULP1 AFF2 PPFIBP2 KRT18 ASPM CDKN3 PHLDA1 NMRK1 ISLR RGS2 TLE3 TGIF1 PNMA2 ICAM1 ZBTB20 SHISA3 BIRC5 ABHD4 DNAI3 RAVER2 GDF15 RNF122 GPRC5A DDIT3 NLRC5 HMMR FANCD2 TPD52L1 CLGN MAVS KIF18B PEAR1 MBP STK38L GPRASP3 INPP4B PRIM2 MTHFD2 HHIPL2 EIF4EBP1 E2F1 PNPLA4 NDNF TACR1 PAX8 COL4A1 ANGPTL1 MX2 RPS26 LUM CENPE NR5A2 ANGPT1 IL6 EPOP TMEM59L BEND6 SKA3 VIT RCAN1 RASD2 LAYN TMEM169 ZGRF1 SETBP1 SPECC1 MAP3K1 PDPN ASNS DDIT4L ARHGEF2 EPAS1 COL7A1 DOK5 TK1 KRT7 MYOCD DEPDC1B KIF15 HMCN1 RAD51AP1 GRK3 F10 CELSR1 LPXN GRIA1 DPYSL4 SPMIP4 CNKSR2 ITIH3 PRUNE2 AOPEP ANKRD29 EMCN CKB CAPG KIF2C DENND2D APBA2 NUDT10 POLQ TNFAIP6 LEP ADAMTS10 IL32 UBE2C HECW2 FMOD ACAN IFI44L FAM111B MAB21L1 SESN2 NPTXR CEACAM19 IRF6 S1PR1 ERN1 CDK1 LRATD2 MYEF2 CACNG7 CSPG4 KLF9 NUSAP1 ANKRD9 ESYT3 ATP2A3 PTGER2 FAM241B C12orf75 SOX11 ADAMTS7 GSAP SMOX PIP5KL1 NEDD9 CCDC85A SHCBP1 RNF182 SMAGP NDC80 PLAC8 NPAS3 FGD4 MEST TNFAIP2 RUSC2 ABCA9 TM4SF20 MACROD1 DNAH11 WNT10B BEX4 INHBA INSIG1 DMD STAT4 RPS3 B4GALNT4 PPP1R3G SAMD9L MXRA5 ANLN SLC7A5 CRYZ DCN SULF2 PENK THBS2 SHISAL1 ARHGAP33 SPAG4 DAAM1 RPS27 ASF1B NHERF1 LYPD6B CDT1 A2M SLFNL1 SIK1 PRDM1 TYMS RFX8 BRCA1 CXCL8 DMKN KCND2 RPS21 CENPO CDO1 SFRP2 LRRN3 NRN1 PNRC1 CGREF1 AASS BNIP3 NOG LHX9 ASPN DDIT4 PARPBP LNX1 SOST KANK4 PLK4 TNFRSF1B GYPE ALDH1B1 RHPN2 GABBR2 SLC38A5 SACK1D PLGLB1 SAT1 MOXD1 AKR1C1 ATF3 VEPH1 FNDC4 KRTAP4-12 PITX2 NUPR1 CDH10 PLOD2 CYTL1 AGT FIBIN UCHL1 KIF24 PADI1 CFAP96 BMP6 C5orf46 KLHL29 TENT5B TTK RTN4RL1 LYPD6 LURAP1L MYBPH ADGRD1 TNC OSR2 GAA ZNF536 IKZF2 ADRB2 MMP15 TNFRSF10A CGNL1 SCN9A TRIM7 SEMA3E PPP1R13B LBH PROB1 HOXB5 COL4A4 LRRC2 NFIB TGFBR2 FCMR FBN2 CCDC89 FANCI KCNB1 CCDC150 DHRS3 RHOU PHGDH TNFRSF19 EDN1 GREM2 RASD1 GTPBP2 TMEM171 PRKG2 SPRY1 LY6K TMEM35A IER3 FCRLA CLDN11 NEIL3 LMCD1 OSGIN2 MYC KIT DAAM2 CHST15 ULBP1 SCFD2 CDKN2B CREB5 MCM10 VPS13A KIAA1958 SPOCK1 PCDH9 PCDH18 PLCL2 DLGAP5 CXCL16 BTN3A2 BGN CDKN1A ERO1B ADAMTS14 CENPF TRIB3 ZNF469 DCHS1 INKA2 ODAD2 TPX2 GPAT2 SALL4 NBL1 PCDH10 TCIM BAIAP2 AMOT TFAP2C ATP11A NALCN LFNG CADPS ACOT1 SERAC1 C3orf70 KY ANPEP MSTN STC1 NTM ARSJ FNDC1 CRISPLD2 CMIP EFHD1 SERPINE2 PLCE1 LAMP3 GLRX COL15A1 NCKAP5 CAPN5 APLNR BAALC KCND3 BCAM IQCN LXN CDC6 SPC24 NIBAN1 PLAU GGACT P2RX6 EMP2 C1orf198 MYCT1 ADGRG6 NES RPS8 BUB1 GAREM2 GRPR HR AMD1 GRB14 MKNK2 ADRA1D ZNF415 MYH10 MANBA SCARA3 NLGN1 FAP CHRM2 PDE5A CHST7 IGFBP2 SSBP2 SLC1A7 ZSWIM4 PIMREG KRR1 TSHZ1 KCND1 NRK KALRN ZFYVE28 CCNB2 IMMP2L SNED1 TRPV2 GPSM2 ASPA TBX1 FGFR2 NKX2-6 TEK SYT14 LRRC4 EHD3 RUMY4 APLN EYA2 FOXE1 TNFSF4 MELK GYPC E2F8 PDGFC FRMPD4 SGK1 COL24A1 KCNG1 KCNC3 CDCA2 EGFL7 B4GALNT1 NHSL1 TLR4 MCM5 TCF19 ARHGAP20 CDH4 OSBPL10 SOD2 KRT8 ETV1 PTP4A3 KRT14 SALL1 SH3BGRL2 ANO3 CSTA GNAZ PEX11G KCNQ5 SLIT3 PLEKHA4 PTPRB COXFA4L2 KRT80 LRP2BP DCBLD2 FOXC2 IL1A MCAM GUCY1A2 ALDH1A3 ZWINT MCM6 MBOAT2 TMEM37 S100A3 HOXB13 FAXC KCNJ8 PAPPA RNF128 MACIR FZD5 PGAP4 DOCK2 ROBO4 CDKN1C SERPING1 RAI14 ADM2 ADRA2A CCDC144A LIG1 SORCS2 DSG2 RCAN3 TM6SF1 CKAP2L NHSL2 MSX1 PTN TMT1A PCMTD1 LRP5 LPAR6 JPH2 SPC25 ADGRL4 TENT5A TBX19 GALNT12 CCND3 RGMB CGB1 TCF7 TMEM130 SPRY2 CXCL3 PLXDC2 PBK GAP43 MALL KRT19 NEK2 EPB41L4B SHC3 EPHB1 ACKR3 GPC3 SLC25A4 MMP23B RIN3 MEF2C RIPK4 FAM89A COMP GPC2 CPXM2 ASPHD2 CDC25B PKMYT1 HAND2 INSYN2B E2F7 RASSF7 TNFRSF11B GNG2 TCEA3 PTK2B FOXL2NB PTGER4 SLC6A17 HSPB6 DNAJC6 NXPH4 ST6GALNAC5 B3GALT2 RNF144B MYBL1 CDCA5 IVNS1ABP DKK1 GALNT5 ABCA8 GLIS1 AEBP1 KIF23 AK5 DYNLT4 NCAPG2 CCNB1 STIL KNL1 SCD5 MBOAT1 FABP3 SLC22A15 TOP2A MEDAG ADORA1 SMCO4 TBC1D19 ABCA1 ALDH1A1 PADI2 ENPP1 FANK1 CDC45 MME ELFN1 GALNT6 SEMA3B SH3BGR OLFML1 ELAPOR1 FAM107B HASPIN SOBP RHBDL2 CEBPG DGAT2 PIK3R3 HIVEP1 SCRG1 CCN4 PIK3R1 LGALS3BP GLUD2 GSDME DLX5 C3 PRELP RAB20 DUSP6 CXCL14 SEMA3D ZBED3 FOXL2 COL4A3 STK32B ARHGDIB GFRA1 AURKA TACC3 FCRLB CD36 DRAM1 TSPAN13 MMP16 AMPD3 AFAP1L1 SLC1A3 RGMA PLCL1 INHBE IL12A PVR DHCR24 KCNIP3 MGST1 C18orf54 NAB1 CH25H CEP55 SNTB1 S100A4 SACS DUSP10 ITGA8 GATA6 TIPARP CACNG8 C1QTNF1 SELENOP ANKRD37 DUSP4 PSMB9 TLE4 AKAP6 MAF TMT1B COL4A2 TBX5 ELOVL2 TINAGL1 PAPPA2 CYB5R2 DTL HJURP CDH24 PDZRN3 SNX25 MAPRE2 KLHDC7B SGO2 PLK3 GNG4 C1QTNF2 COL14A1 CENPM SYNPO2 TGFB2 TRERF1 GDNF EFS PNPLA7 LINGO2 ZNF724 TMTC2 ADD2 SFRP4 KCNN4 MSC PROCR MYPN HSPA2 ARRB1 PTGFRN PTGES ANKZF1 KIF20B SIX2 FRRS1 EFR3B WDR62 SUSD2 NPR1 KIF20A WNT5B TENT5C ABHD8 JADE1 PROSER2 AK4 SOX9 INA CCNF ARHGAP11A SGCA CDH8 NRCAM RTKN2 UHRF1 DOCK5 PALMD CDA CYP2U1 KIAA1549 PODXL NGFR CKAP2 MYH3 PSAT1 PRKAR2B PELI2 DEPDC1 CDCA8 CAMTA2 HAS1 RACK1 RRM2 PLEKHG3 LRCH2 DIRAS3 PTGS1 HOXB8 ORC1 THEM6 LGR4 TMEM132A SWT1 ZNF365 RAB33A SYBU C5AR1 TP53I3 ADPRM COX7A1 RASSF9 LCLAT1 KIF5C SLC19A2 ATF4 CD55 PDK3 HCLS1 MCM8 PSRC1 SLCO2A1 TSPAN18 OTOGL COL18A1 HDAC9 STXBP2 EPGN RCBTB2 BCAT1 VSIR PTX3 MAP1B CACNA1A IGSF23 EXO1 VAV3 DLX3 NCAM1 NDRG1 ASB1 CMKLR1 COL12A1 GCNT1 MRAP2 MAPK13 PAX3 PCDH7 MCM4 KIFC1 STMN1 FIBCD1 RBP7 SLC2A5 FAT3 EFEMP1 SAPCD2 TUBB2B SGCD ACP5 SLC16A9 RAB31

Column: mmc3.xlsx-HEK293_RNA_seq-Unnamed_2; mmc3.xlsx-HEK293_RNA_seq-Unnamed_3
Caption: when NSun2 was inhibited by RNAi in HEK293 cells was NSun2 itself (Figure S3A; **Table S3**)  Table S3. Differentially Expressed RNAs in HEK293 NSUN2 KD Cells Compared to Control Cells, Related to Figure 2
Genes (56): PTPN9 ANKRD52 ATP6V0C CXCR4 GNG4 CACHD1 TPRG1L ERCC1 SMARCA1 RECK CHIC1 NSUN2 PGM2L1 CAMSAP2 SRPRA RPL23A EIF5A2 ZNF367 NOG NIF3L1 HAPLN3 HECTD2 ZCCHC12 KDM7A CYBRD1 BTG2 MTHFS SYP SLC30A1 NR1H2 CERCAM ACOT7 SPRYD3 PRTG MAFG EIF3CL NACC2 CDC37L1 CSNK1G3 ATRIP DLST AMD1 KLHL17 MTF1 CC2D1A TBC1D20 ZNF398 MEF2D PNPLA6 MXRA7 TMEM245 EPHA2 OSTM1 XAB2 ADIPOR1 ABRAXAS1
